Paper: PMC12721125 (part 128 of 164)
Source: Rummagene, which extracts columns of genes from supplementary tables. Genes are given as human symbols even where the study used another organism, and not in the table's order.

Column: peerj-13-20467-s006.xlsx-c5_go_v2023_2_Hs_symbols-Unnamed_655
Genes (239): LPAR6, PFN4, UBE2J2, LTA4H, HES5, WNT3A, RASSF10, SLC9B1, TRIM37, MYCBP2, POLR3F, SDC4, ZFX, RAB2B, SLC36A4, SUFU, MAPRE3, SNAI3, HSD11B2, PSMD2, PPP6C, GLS2, POTEE, NRG3, TOB2, FARSA, SCRT2, HSP90AA1, MGAT5, RPE65, PRKCI, RASL10A, SLC24A4, MRPL17, NIBAN1, TRPA1, PRKACA, TPD52L1, THBS2, IL4, JAG1, TUBB2B, PUM3, SELENOK, PPARD, HDAC5, NCAPH, OR13D1, HOXA2, PLXNC1, IRF4, VPS39, RNF139, TGFB3, H3Y1, PRDX2, PDCL3, MUL1, IL27RA, LIMCH1, NLGN2, POLR3B, NSUN5, TICAM2, KCNA2, TMOD3, GATA2, NHERF1, SYT10, PARL, SYF2, PLXNB3, PNLDC1, ZNF365, GRIA1, SDR16C5, SULT1B1, SIT1, LTBP3, IL26, UST, STAB2, POLR3C, SNAI2, P2RX5, SEMA7A, PRICKLE1, HARS2, LMAN1, TRIM32, RAB21, REST, SELENOS, IQCJ-SCHIP1, RARG, NCR3LG1, RHOA, NDUFA8, SIPA1L1, NFKB1, PAX6, GOLGA8G, SH3BP5L, GPX1, VPS4B, MAP3K12, TNS2, FSCN3, KLF13, PACC1, MTCH1, FIGNL2, TSC1, UBE2NL, P2RX6, NRL, MED21, MAZ, PLG, NOS1, SAG, NDRG4, ITGAV, RNF19A, IFT57, WNK3, HMG20A, RFX6, RBM22, PLCG2, TNFSF12, GSK3B, KCNJ13, NCOA1, MAPK3, SMAD4, PFAS, NRROS, SEMA3F, SLC39A13, IPO7, KIF18B, PDK1, STK31, TRIM23, PPP2R3C, SDCBP, PCDHB14, SRP54, RHOQ, TNFSF4, LILRB4, SLC25A1, MMP2, PRKCB, SMARCC1, PRDM9, NOS2, HPN, PDIA4, PDGFRB, RAC1, LRRC8C, SMARCB1, RPL27, GOSR1, NKX3-1, INS, PDIA3, GREM1, SIRT1, RAB31, MAPKBP1, SNRPN, NBN, ICAM1, LRFN1, SPRED2, RBPJL, TRIM49D2, LEPR, NFIL3, RNF10, GNG3, RNASE12, HSPA8, KRT8, PRTN3, OR5K4, KIF21A, P2RY1, NDFIP1, NUP160, OR5K1, SPDYE18, IFNA10, SATB2, SLC1A4, SRC, MAPK14, RNF17, OPRK1, H2BC11, SIRT7, TLR2, GRIK1, JUND, TAOK3, HOXC11, S100A5, POMGNT1, RNH1, SLC25A40, HSP90AB1, MSH2, MAN1A2, YKT6, OTX2, MAJIN, RGS2, STX8, PFDN1, PRKAA1, PPP2R1A, PARVG, IL15, LTF, POLK, KIF5B, SELP, MADCAM1, QKI, TH, GRM5, LGALS1, PPARA, HELB, HMOX2, KCNB2

Column: peerj-13-20467-s006.xlsx-c5_go_v2023_2_Hs_symbols-Unnamed_656
Genes (239): FARSB, NT5C3B, TRPC1, TMOD4, RNF2, HASPIN, RASSF7, TRIM34, HMG20B, SLC24A5, NSDHL, IPO8, HSD17B12, PLXND1, FKBP4, JAG2, GRIN1, IRF7, MNS1, VPS4A, HNMT, OXTR, SUN5, HSD17B1, OR5L1, MAPT, TLR4, NRG4, JUP, KIF21B, NCOA2, TIFA, PPP2R5B, IFNA13, PRKAR1A, LRP1, RGCC, SEPTIN9, PDPK1, GRAMD1B, RHOT1, TRIM5, RASAL1, NOS2, ZFYVE27, GSTM2, HPRT1, PDK2, PRKCE, P2RX7, PNP, RACGAP1, NLGN3, PPARG, PFKFB1, SLC37A3, OPTN, MARCHF2, PSAP, SIPA1L2, SRPK1, SULT2B1, TTN, LGALS2, MAPK3, KCNC1, KCNJ14, ITGB1, MYO9A, NCAPH2, RASL10B, SCMH1, SEMA3G, LIMCH1, VASP, SDCBP, MAP3K13, UBE2K, PQBP1, SMARCC2, PRDX4, PSMD3, SPRED3, PDE3B, SMARCC1, PAWR, S100B, SNAP25, PRDX3, KIF19, PRKAA2, SMO, SRP68, POTEF, KLF2, MAN1B1, RET, SH3RF1, GLUD1, MSX1, NHLRC1, STK32A, MED22, TNFSF13B, RAB3A, MTCH2, HELQ, PHB1, POLR3F, LTK, PML, PLD3, HPSE, RPL35, TRIM24, UBE2O, GRIK2, PPARA, GSDME, ZNF385A, ROBO1, RAB22A, HDAC6, RNF103, PRKCZ, IQGAP1, POLL, NRL, MYD88, PPP3CA, SLC1A6, RAB31, RNASE13, NUP188, KCNA3, MICAL1, GREM2, LMAN1L, HSPD1, MRPL18, LIMK2, HSP90B1, H2BC12, POLR3C, PANX1, NCAPD2, LRFN2, HEXIM1, RAB13, SDCBP2, SCAMP1, SERPINB3, LIF, RCC2, NDST1, RPL38, PFDN2, GOLGA8H, GATA3, PCLAF, SLC39A14, MBD1, THBD, MAPK7, LTF, STAC, IL6R, SDR39U1, RICTOR, KIF5C, HPX, LUZP1, SLC27A1, NLN, IL2RA, RPL27, GNG4, MAP10, RIDA, NDUFA9, NKX3-2, TOMM70, ZDHHC11, NPAS1, TRIM38, TWF1, POLR3G, NECTIN2, GOSR2, TBK1, KRT80, REL, NFKBIA, SRD5A1, FSHB, TPX2, PCDHB15, MAGI2, OR13F1, IL15RA, TIMELESS, STXBP1, SKIL, WNT5A, TOP2B, SELENOS, RNF14, PGM5, SEMA3E, NFIX, THBS4, WNT1, SIRT4, P2RY2, TP53, PRKRA, INSL3, OR5K2, SNU13, ICAM2, NRXN1, SNAPC3, WASHC5, SKI, TACC3, SYT11, PARN, IGBP1, PRKCA, SPDYE2, PPARGC1A, LRRC8D, SLC25A41, H3Y2, IL31RA, SLC9B2, PDX1, RNF19B, MSH6

Column: peerj-13-20467-s006.xlsx-c5_go_v2023_2_Hs_symbols-Unnamed_657
Genes (229): PRKCG, HNRNPA0, SLC25A42, PATL1, PPP3CB, IL33, NSG1, RNF11, SCAMP5, KIF1A, GRB10, NGB, PRKACA, TIRAP, SRD5A2, THRSP, INCA1, SEC14L2, TRIM38, FASN, NRP1, POLR3D, SLC11A1, THSD7A, HFE, P2RY12, KLF4, RAB3B, H2BC12L, NUP205, SLC38A7, SEMA4A, RCSD1, ZNF622, SSH2, SPDYE21, TP53, TRIM5, HMGB1, PDK3, LGALS9, MSX2, RAB33B, STXBP6, TRIM25, PHF23, ZMIZ1, SPRY1, IQGAP2, LMAN2, NCAPD3, PPIA, PDZK1, IFNA14, UBE2Q1, KCNA4, POLM, ITGB2, RMND1, PML, PCSK9, KIF3A, IL17A, LRFN3, PSMD4, PRDM1, TNK2, SIRT6, OR5K3, POMC, MBD2, HDAC7, MYO1C, RNASE2, PCDHB16, NDUFA2, GSK3A, RNF2, SLC9C1, RPL39, MED23, RPL35A, KRT81, LIN28A, LZTS2, NOS3, LYN, GNG5, SYT12, VPS50, PUM1, P2RY4, PPARD, MARK2, OGFOD1, TWIST1, JAM2, PPP2CA, SLC1A7, TRPC3, RBBP6, WNT3A, GRIA1, LRRC8E, HSD17B2, GPC1, NECTIN2, PFDN4, RNF8, LRP5, SDR16C5, TLR1, MAPK8IP1, ZDHHC12, SYNE4, OR5L2, VAX1, RHBDD3, TBX1, IHH, RIPK1, PACC1, PLD4, SNAPIN, FSIP2, RELA, ROBO2, PRKCB, P2RY1, NCOA3, RNF141, RAP1A, KCNC2, LIMK1, SIPA1L3, SMURF1, FLAD1, OR13G1, TRAF2, RPS6KB1, LILRA5, PRKD1, NDUFAB1, SEMA7A, TMSB10, HSD17B10, SMARCC2, SLC28A1, KANSL1, PDGFA, GATA4, PPP2R5D, H4C1, POLR3G, SELE, SERPINF2, TM9SF4, NFKB1, PCM1, MARCO, RFX3, MYO9B, SNW1, SDR42E1, PMP22, NIBAN1, ICAM3, GSTO1, PSEN1, INTS1, HTATSF1, HERC2, TAF1, GRIN2A, GRIK3, NMNAT2, STK32B, OR51E2, NPAS2, NRXN2, TACR1, PWP1, RACGAP1, RASAL2, MAPK7, KCNJ15, TRIM50, PELI3, IPO9, HSPA1A, SMARCD1, GLUD2, MAP3K20, SERP1, WNT7B, POTEI, STAC2, SNAPC4, SLC27A2, MRPL19, MAP1S, SRP72, NEDD9, PFKFB2, SACS, MT3, NKX6-1, RHOT2, UBE2L3, RASL11A, HRAS, SEMA4D, KIFAP3, SIAH2, SLC39A4, HCK, IRX3, PRKAA1, PHB2, WDR47, MSN, TWF2, NCK1, TP53BP1, MIDN, MAN1C1, PDCD5, RAB23, SLC25A12

Column: peerj-13-20467-s006.xlsx-c5_go_v2023_2_Hs_symbols-Unnamed_658
Genes (236): PDE4B, OR5M1, POTEJ, RHBDF1, RASGRP2, ULK1, NPAS3, PRKACG, WDR62, RELB, TKFC, HGF, IQGAP3, MTDH, SRP9, RNF139, PRKD1, HRC, TRIM5, ROBO4, IL36RN, TMSB15A, KCNC3, P2RY6, PRKDC, STAC3, KIFBP, FBP1, OR5K4, SLC38A9, LPCAT1, GPC2, ORMDL3, KCNA6, POLN, MACROH2A1, PRKCD, RGCC, SAMD14, POLR3F, NGFR, RNF144A, MACF1, NOG, LTF, ZMPSTE24, PER1, HELB, RAB25, KIF3B, WNT5A, P2RY10, NDUFB1, SPDYE2B, MARK2, PCNT, LGR4, INPP5K, SMARCD2, PATL2, NOX4, H2BC21, TP53INP1, TAOK1, RNF20, NKX3-1, LIMK2, RAD23B, H4C11, HSPA1B, PADI2, TLR2, SNCA, HCN1, MANBA, SRF, KLF7, MYO5A, IFNA16, IL4, ZDHHC13, SIGIRR, KANSL1L, SLC9C2, WNT8A, UCHL1, NUP210, PDGFRA, GLUL, SPRY2, OR13H1, UBE2Q2, TRPC4, TCIM, PUM2, RIPK2, IL17D, NCK2, TRIM26, PPARG, VAX2, TRIM58, PROCR, LRFN4, MED24, TRAF2, MYOZ1, SNAP25, IKBKG, PF4, MAPK8, MAPK8IP2, UBE2L5, RDX, PICALM, NFKB2, PIBF1, PANX1, PPIF, NKX6-2, RAP1B, SETX, NOCT, NRXN3, SLC39A6, IAPP, PFKFB3, GATA6, MAP3K11, PRDM1, KCNJ16, PPWD1, IRGM, ROBO2, MIF, FLT1, PWP2, PODN, TACR2, ISG15, RNASE3, GRIN1, JAM3, RPL5, PFDN5, SCARA3, MTA3, SDR42E2, NCOA6, SLC25A13, GOLGA8J, GZMB, SLC27A5, NEK7, RNF111, MAP2K1, HMGB2, SELENOF, HERPUD1, PRKCA, SYT13, NEDD9, SLC25A43, MRPL2, TRAF4, GRIA1, MAB21L1, SLC11A2, TMEM108, LMAN2L, FSTL1, SEMA4B, PRKAA2, SLC2A4RG, SIRT7, LRP6, MARK3, RHOU, MARK4, PRDX1, PSMD5, KIF1B, ZNF675, RBM39, MT1G, IP6K2, SEMA5A, STK32C, SOHLH2, GRIK4, HNRNPAB, RASL11B, KRT82, HSD17B3, HRG, RAB3A, NRP2, OGT, NCAPG, RPL39L, MTA1, SYNGR1, SIRT1, LILRB4, ITGB3, NECAB1, SERPINB4, ICAM4, TRIM51, PDK4, TNKS2, SH2B2, POMT1, POLR3H, PLGRKT, GNG5B, PPP3CA, POGLUT1, RWDD1, TAF10, RAB3D, SSTR1, TICAM1, HSD17B11, VPS51, THY1, SEMA4D, PSEN2, SEC14L3, POSTN, SMARCD1, GSK3B, GRIN2B, SLC24A1, SON, MBD3

Column: peerj-13-20467-s006.xlsx-c5_go_v2023_2_Hs_symbols-Unnamed_659
Genes (240): KRT83, SDR9C7, RNF14, IRF3, TP63, RAD51C, NCAPG2, UBE2QL1, SLC30A5, POLQ, PRAME, SPDYE3, PRKCE, RELB, SLC25A44, SYNGR2, TAGLN, OSBPL11, PYCARD, TMEM175, SERPINF2, NSD2, HHEX, SEMA6A, RNF217, GMPPB, ORMDL1, MYRF, RGS14, SHANK2, IL17F, ZDHHC15, PRKCD, MAPK9, SRGAP2, TACR3, SNCB, H2BC4, RHBDF2, PRKAG1, OR13J1, INS, NCOA7, GRIN3A, FLT3, MRPL20, GRIK5, PFDN6, PIERCE1, HELLS, MAVS, PDE4D, PPEF1, KCNC4, LRFN5, NCKAP1, PDCD6IP, NUS1, HERPUD2, TOLLIP, MACROH2A2, SRPRA, POU3F2, GRID2IP, ISL1, NUP210L, GNG7, TRARG1, MTBP, NHEJ1, SNX1, SH2B3, REST, IL10, STK33, HRG, TRAF3IP2, PSMD6, HSD17B7, MTM1, PPBP, SNAP25, SLC12A2, NOD2, NRROS, PDGFRB, HNRNPC, NF1, PRMT2, FBP2, PKD1, ZNHIT1, LONP1, PFKFB4, MTERF3, IRS1, WNT9A, RPL7, SLC22A2, SCARA5, MACROH2A1, SAMD4A, RIPK3, TCL1A, NLRC5, TICAM2, TIE1, POLR3G, MAB21L2, HSPA8, GOLGA8K, HSP90AA1, SEMA4C, WDR73, P2RY12, NFKBIZ, TLR4, SLC39A14, PDSS1, MAP2K2, MAOA, IL4, ZNF830, RXFP1, KANSL2, SYAP1, PRKN, SLC24A2, IFNA17, HCN2, SYT15, OR5L1, PCDHB2, FUT1, TRIM51G, SKIL, LRP8, GRIN2A, PDE6G, JUNB, RASL12, KIF4A, TRIM6, H4C12, SOX1, ROCK1, VCL, MAP3K20, KLHL25, NOTCH1, LRP1, POU2AF1, MTOR, PRUNE1, RNASE4, PRKCA, KIF1C, PF4V1, RB1, RNF114, SFN, NPAS4, KCNJ18, PPP1R10, H1-1, TRPC4AP, ICE1, LILRA2, OR5M10, SIK1, GSTP1, ROPN1, SMARCD3, NAIP, HS3ST5, TAOK2, RER1, PACS2, TLR1, SERPINB9, NSUN5, KCNAB2, LIMCH1, VPS52, IQSEC1, SPRY3, ITSN1, HSD17B12, IL4I1, PANX2, RAB3GAP1, PUS10, NDUFB10, KIRREL3, SENP6, RHOV, RAB26, PRDM12, TRIM27, MDK, PRDX2, MASP1, NEK7, RAB3B, PAFAH1B1, TRAF6, SLC39A7, PBK, TMSB15B, RAP2B, GBA1, PLK2, SEC14L4, SLC25A14, HSPA1L, SMARCD2, ICAM5, NEK2, SREBF1, UBE2L6, GPC3, NOXRED1, XRCC5, POU1F1, SLC34A1, TRIM58, MAPKAP1, PGRMC2, NKX6-3, POLR3K, LMNA, MED26, MBD3L1, ULK2, LYN, SSTR2, RNF144B, UNC45A, HOOK3, PSENEN

Column: peerj-13-20467-s006.xlsx-c5_go_v2023_2_Hs_symbols-Unnamed_660
Genes (237): PDE4DIP, KANSL3, VEGFA, KLK3, MUC1, RPL7A, MYB, IFIH1, NDN, NFX1, SLC29A1, MET, MTMR12, OSBPL6, PPEF2, IQSEC2, IRS2, MTFP1, OR5M11, PRDM14, NUP214, PANX3, SARM1, PARK7, MAOB, SLF2, RAN, RGCC, ICOS, INSR, PLP1, KCNJ2, RHEB, NUTF2, NDUFB11, UNC45B, NFAM1, KLF4, KCND1, P2RY6, TAOK3, ITSN2, HOXA2, PPT1, SRPRB, RGPD1, SYNJ1, RNF146, PSMD10, MBP, RNASE6, HSPA4, MACF1, SET, LILRA4, MRPL21, TAGLN2, ROPN1B, PRX, WEE1, SPDYE4, PCBP4, NPC1, SIRT1, GPC4, TP73, NRTN, MED27, SLC30A9, GMPS, OR14A16, IL18, IL5, SLC27A4, POFUT3, SEMA4D, KASH5, SFPQ, POU4F2, PRKD1, STIM2, PDPK1, SHROOM1, TIFAB, ROCK2, MAPKAPK5, IL1B, MAF, IRF5, RFX1, H4C13, LOX, GNG8, HADH, RAP2C, PRMT5, HNRNPD, SELENBP1, NAP1L2, SYK, SLC44A1, RXFP2, MZB1, TP53BP2, SLC25A18, TLR10, HRH1, PFKP, SMARCD3, RBBP6, GRIK2, ULK4, H2BC6, NTAN1, LRRC19, ZP3, MBD3L2, NOTCH2, SNX2, PCDHB3, MAP2K3, PPFIA2, GOLGA8M, POU2F2, HSD17B13, GUCA1A, TRIM52, TRAF6, IFNA2, HCN3, SRGAP2C, RECQL, TAPT1, RNF31, RNF25, KIF5A, RHPN1, RAI14, PSMD7, MACROH2A2, PHB2, RNF111, RNF115, PDLIM1, HSF1, PKD1L3, MASP2, KCNB1, SERPINE1, PHB1, POU3F2, TMSB15C, TREM2, HSD3B1, NIPBL, POLR2I, TNF, SETD3, PRKCE, HFE, HIC1, WNT9B, PRKCH, TRPC5, SELL, NCKAP1L, NCAPH, PYDC2, OR5L2, RIC1, SOX10, PFKL, NPC1L1, SYT17, LIMK1, TIPARP, PDSS2, MAPT, NMNAT1, PRKCB, LRP1, RAB27A, SREK1, GRIN1, XRCC6, LMNB1, ZDHHC17, VPS53, UBE2R2, SSTR3, PRDX3, HES1, LRP2, TRIM68, SLC39A8, RAB5A, TRIM6, GBE1, PRMT2, MAP4, HSP90AB1, RPL3L, PRAMEF1, PPARD, PALS1, SPRY4, NLRP12, TLR6, UBE2N, PRKG1, MAGED2, FLT4, KIF20A, SNCG, SLC25A45, PIERCE2, SCARB1, STK35, NTF4, POLRMT, ORMDL2, IL4I1, TCL1B, NOLC1, PPARG, KRT84, NES, NENF, GRK2, SMARCE1, ISL2, HSPG2, RAB3C, SH2D3A, TRIM28, FCSK, SLC12A3

Column: peerj-13-20467-s006.xlsx-c5_go_v2023_2_Hs_symbols-Unnamed_661
Genes (236): SSR1, HAMP, IL18R1, SLC25A22, GRM2, RGPD2, PDZK1, HSD17B14, FDFT1, RAN, GNGT1, SERPINE2, PRKCI, SNTA1, PDLIM2, POLRMT, H4C14, PHB1, GPC5, MUS81, TIRAP, TREM2, SYT6, TRIM65, HSPA5, PRMT5, HCN4, RNASE7, SPDYE5, PCTP, PCDHB4, MAP1A, MYD88, TRIM8, VIL1, SLC39A14, TREM1, TBC1D20, SCGN, HTT, GUCY1A1, PEX1, MED29, IRF7, SREK1IP1, SLC3A1, LRRN2, RNF149, NLRP2B, YES1, USH1C, IQSEC3, NPEPPS, KIF5B, PRDX3, RAB27B, SOS1, MTG1, KRAS, GRIN1, OR14A2, HTR1A, SEMA4F, KRT85, KCNJ3, HGF, ROM1, SYT2, SLC39A9, SMARCE1, PFKM, TLR9, MRPL22, POMK, MBTPS2, KAT5, PRAME, LILRA5, TRPC6, PHF20L1, GOLGA8N, PPARG, PECR, SYNJ2, ZDHHC18, MBD3L2B, RNF121, RAB3D, PSMD8, GOLGA2, GRIN2A, SLC44A2, OSBPL9, NCAPH2, GRM5, INSRR, TAS2R4, RARRES2, SH2D3C, TJP1, TRIB1, HNRNPR, SOX11, PIK3C3, NEUROD1, TNK2, PPM1A, RBM4, PCID2, IFNG, LRP4, RBBP7, OR5M1, IL1R2, KAT14, RFX2, OCA2, HRH2, OR5M3, MAGT1, SLC25A46, SELP, TLR2, MAP2K5, GCG, MAS1, SFRP1, NDUFB2, PLSCR1, SERPING1, RAB7A, NCF1, RPL4, PRKCH, NOTCH3, METRN, NUP35, ISLR2, SELENOF, XAB2, UBE2S, PRAMEF10, SETBP1, ISL1, IL4R, H2BC7, PYHIN1, KCNC1, KCND2, SSBP3, MAD2L2, SSX1, LMNB2, POU4F1, VTI1A, SURF1, RNF40, STK36, NCKIPSD, SGF29, HOXB3, SCARB2, UQCC2, IL6, NELFA, LRP10, RECQL4, TREX1, KLF7, PSME1, NPM1, WNT3A, SMC1A, SLF1, RPL7L1, FMO1, IFNA21, HIF1A, HSP90AA1, TRIM3, NFATC2, P2RY8, MAP9, HSD3B2, SLC15A4, SLC30A1, ROPN1L, ICOSLG, MTUS1, RXRA, HES5, PPARA, RNF180, MAGI2, NOC2L, TPD52, SHROOM2, PIEZO1, TMSB4X, ROCK1, PRKCE, MAPKBP1, RHPN2, PERCC1, UBE2R2, JAGN1, PKD2L1, CRIPTO, PPFIA3, PRELID1, PRKDC, TAS1R2, NTF3, RHEX, NAGK, ZPR1, RIMS1, SRC, PAX2, NTN1, TRIM54, NKX3-1, SLTM, RGS14, PTK2, FUT3, NPL, NFXL1, PPP2CA, MAFB, PRM1, MATR3, NEO1, ORMDL3, LIMK2, KIF20B

Column: peerj-13-20467-s006.xlsx-c5_go_v2023_2_Hs_symbols-Unnamed_662
Genes (231): STK38, RNF122, HIC1, HYAL2, KIF21A, MED30, PEDS1, NTF4, IFNA4, HOXC10, PNMA1, LRP8, RPL41, SSTR1, SLC3A2, PPP2R3C, LRP5, SRPK1, PPM1B, PRM2, SELENOM, HNRNPU, NFKB1, MAS1L, TRIM9, MAP3K3, STAU1, HSPA9, MX2, KIF5C, MAFF, PEX13, XRCC2, HAP1, OTOF, SYP, RAB8B, TAS2R43, MTG2, PAX6, SLC6A9, SERPINF2, TRIB3, ORMDL1, KRIT1, SCN11A, SHH, HINT1, PHB2, KATNAL1, MAVS, ROS1, MTUS2, PKHD1, SETD1A, JMJD6, SLC40A1, IST1, TOM1, TRIB2, SOX30, ILF2, PHC1, KCND3, PPFIA2, NDUFB3, GNGT2, PIKFYVE, NFE2L2, NNT, RFX3, RCBTB2, SEMA4G, GOLGA8O, SGCD, TLR1, RNF151, OSBP, TRIB1, MAG, NLK, OR14C36, TMSB4Y, ZDHHC19, SLC32A1, PRKCZ, SLC25A47, FUT4, SLC25A23, SYT3, HELB, TAPBP, OR5M8, IDO1, NR1D1, HSD17B2, RORA, RHOA, NTN4, ROBO1, PCSK9, RXRB, SMAD3, HSD3B7, IL6, USP19, MBD3L3, RPP14, ROCK2, MED25, RECQL5, MAPK9, SOX12, KCNC2, TPD52L1, SMC2, SLU7, SLC1A1, NPR3, SLC44A3, GRM5, TBX1, RAB3GAP1, PTK2B, NFYA, GUCY1A2, TEK, VTI1B, SHROOM3, POT1, IPO5, SSR2, MAPT, PAK1, LIPE, MYH9, SRD5A1, SPDYE6, GCLC, PSME2, TRIM68, NCK1, LTB4R, PCDHB5, IL18RAP, SETD4, LILRB1, PSMD9, PDPN, TMC1, TRIM31, PRKAA1, TRPC7, ZFP91, RIMS2, PIAS3, KAT2A, IKBKE, SORBS1, NOVA2, TRIM55, SNX27, PSMB2, NELFE, PDLIM3, POU4F2, GPC6, MAIP1, RGPD3, PIEZO2, SLF2, METRNL, RIPK1, H4C15, KLHL1, NDEL1, PPIP5K1, GSK3A, H2BC8, PPARGC1A, PRKD1, GRINA, SH3RF1, HSF1, GRIN2B, GOLGA7, IRF8, HSP90AB1, RNASE8, UBE2S, VLDLR, NUP37, NEUROG1, TAS2R13, RBP4, PREX1, MRPL23, RNF7, RAB29, SEPTIN12, PAX5, WRAP73, PRAMEF11, PFKP, IL33, RIC8B, LMTK2, NODAL, TCIRG1, PRAMEF1, RARA, PYM1, PPIA, USP17L2, MAPK14, PSPC1, OR5M10, PF4, KRT86, TREM2, SCARF1, UBE2T, FMO2, LRP12, KCNJ4, TLR3, FDPS, HESX1, HYDIN, NAMPT, ITGB1

Column: peerj-13-20467-s006.xlsx-c5_go_v2023_2_Hs_symbols-Unnamed_663
Genes (230): PPIP5K2, TPPP, MARCHF7, POLB, SLC38A1, ITCH, RPL10L, MX1, TMC1, GPER1, NQO2, RABGEF1, PPIE, PIK3CG, STAU2, NCCRP1, RFX4, HIP1, KCNJ5, SLC44A2, SPACA1, NF1, VPS54, PEX14, PDCL3, HELLS, KLK6, STAT3, KRT1, OR5M11, MED31, PIBF1, IKBKG, PCDHB6, TREX1, SLC25A48, RARG, XPO1, RNF123, P2RX1, TRIM56, REM1, MAGED1, MAP1B, PRKAA2, PSME1, TAS2R16, PPP3CB, SFRP1, PSPH, MAX, NTRK1, TLR10, TNF, SLC25A25, OR5M9, SLC41A1, PEMT, ITGA8, MARCHF2, SEMA5A, HEXIM1, TRIB3, SLC8A1, RPL5, TRIB2, SYT4, ZNF16, FUT7, SYPL2, NFKBIA, GSK3A, SHROOM4, PRAMEF10, SETD1B, SMCR8, LRRK1, RAB31, TMC2, PSME3, SSTR2, RGPD4, HAMP, KCNC3, PPARGC1A, SCN1A, PFN1, RRAS, GOLGA7B, XYLT1, KIFAP3, KIF21B, MAPK15, ITGB1BP1, PTK7, TBX3, GSK3B, LRP6, ROCK2, IRS2, JPT2, PPM1D, PRAMEF12, FMO3, TRNT1, KAT2B, PCK1, RBPJ, HOGA1, TRIM32, SOX13, NCK2, PRKCA, PRMT2, IPO7, PINK1, STK38L, RNF8, ILF3, HSPA1A, TRIM71, PDLIM4, GCLM, SMC3, H4C16, TBX2, LMNA, SH3RF2, GRIN2C, MAOB, NR1H2, RETN, SOCS1, NFKB1, PSTPIP1, TELO2, MTHFD2L, PIAS3, OR14I1, ORMDL2, MRPL24, HYLS1, HSD17B3, HAX1, MYBBP1A, RIMS3, MAFG, IMMP1L, TOR1A, POU4F3, PPP1R11, PGAM1, PLA2G1B, TRPM1, UBE2U, PPM1M, RICTOR, TLR4, HOXC8, LTB4R2, NOD2, PEX1, RNASE9, SLC1A5, GNL3L, IL1A, RXRG, NLRP1, SHOX2, UBE2W, NTRK2, NDNF, SMAD6, HIF1A, RNF152, ZDHHC2, MGST2, LMTK2, NUP42, SORT1, RILP, MBL2, PAX6, PRKD1, TAS2R46, FDX1, GRM1, MBD3L4, PARK7, SSR3, NFYB, PIEZO1, MAP3K7, PPP1R16B, SETD6, NPHP4, IFNA5, SCARF2, NPM1, SERPINA5, OTC, HSPB6, IAPP, GOLGA8Q, RHOH, SLFN11, PRM3, MEF2C, RAB9A, NDUFB4, RAB3IL1, TRIM41, IL7, NEUROD1, RPL10, HSP90AA1, KCNE1, USP2, TMEM100, IFNA2, LRP2, SLC44A4, SH2B2, RPP21, SRPK2, USP6NL, NOG, MYL12A, HSP90B1, SELENON

Column: peerj-13-20467-s006.xlsx-c5_go_v2023_2_Hs_symbols-Unnamed_664
Genes (237): PTPN12, SLC38A2, RILPL1, PRPF8, H4C2, KAT5, PIEZO2, GNPTG, KCNU1, MYL9, PER2, SLC45A2, SH3RF3, PPP3CA, RPP25, MRPL27, TPPP3, SYT5, PSRC1, UBE2Z, MARCHF6, REM2, SCN1B, TRIB3, IMMP2L, TRPM2, HSD17B4, RNF125, HIP1R, NPR2, HSPD1, MAP2K1, MED4, HELQ, PPT1, SLC44A5, MIA, NFYC, MX2, HINFP, SFRP2, SHTN1, PPP6C, PRKG2, SMC4, PLA2R1, MBD5, HSPA1A, PICALM, NOP53, NR0B1, SELENOT, RIN2, SRPK3, ITGB3, IFNA6, NTRK2, MYC, TMC2, RIMS4, LONP2, LRP3, PRKACA, RAB3IP, YAP1, ILK, UST, GSK3B, KIF22, TMEM215, FDXR, SOCS3, SLX1A, SYT1, PTAFR, NFKBID, SAFB, RAD17, PAX8, RB1, IFNB1, KLK8, RAC2, PDLIM5, SETD2, SPDYE8, OR5M3, RHOA, MEFV, PIRT, STAM, GOLGA8R, PRMT7, PPM1N, PSME2, IBSP, PPFIA2, PCK2, TRIM72, SPARCL1, ITGAM, FUT8, PEX10, TRIM27, NFKBIA, SIM2, NDRG4, STK11, MAP4K4, KIRREL1, MALT1, TBX20, SLC8A3, PARP1, TNFRSF1A, GRIN2D, RIPK1, MBD3L5, RFX5, SMAD1, LRP8, KRT17, NR1H3, HCAR2, TCN2, RNF157, P2RX1, PGF, MAPRE1, GPR107, WASF1, RSPO3, KCNJ6, RNMT, OR14J1, RAB32, NCF2, RPL10A, ZDHHC20, MCOLN2, TRIM33, LMTK3, PSMG2, NEUROD2, HSPA1B, ISL1, MTLN, TPCN1, ODAM, TRIM58, STK39, TRIL, RC3H2, PRAMEF11, NDUFB5, TLR5, POMGNT1, XRCC2, PRAMEF14, PIP4K2A, HIKESHI, STAT5B, HAND2, NUP43, RGPD5, SFPQ, TCF15, SERPINA6, PDE12, GRM2, UBE2W, HP, GDF5, ORMDL3, SLC25A5, NONO, LTBP1, SEMA5B, NSUN3, SLC25A27, SLC46A3, GSTM2, NCK1, SCN10A, PRKN, SH3BP1, LPCAT3, OR5P2, ICAM1, MARK3, LRRK2, SPAG6, FMO4, KRT9, MAGED1, NCKAP1, IQGAP1, TLR2, ITGAV, NLRP3, PFN4, IL1B, RPS2, RPL39L, PTK6, TENM1, TMEM107, PCDHB7, IKZF4, PIAS4, HAVCR2, PGAP1, TBATA, IL7R, RNASEH1, SLC22A5, HSPA5, PQBP1, TRIM8, ZNF622, GOLPH3, PRKCZ, PPM1D, SSTR3, RPL6, TRPC6, SOX14, UTRN, KCNC4, PPP2R5C, PACSIN1, MCHR1, SNCA, KALRN, NF2, KCNE2, HOXD1

Column: peerj-13-20467-s006.xlsx-c5_go_v2023_2_Hs_symbols-Unnamed_665
Genes (231): TMEM120A, TLR3, TRPM2, SLC45A3, HIPK2, CRIPTO, TMIGD2, HSPA8, MAML1, PRDM2, RUNX1, NEUROD4, PCID2, OS9, SCN11A, SLC46A1, PSRC1, SH2D1A, IL1RAP, MYO18A, PKD1, NFKBIL1, PDLIM7, LRP4, LTBP4, TRIM34, GRIN3A, SIN3A, PDE3B, YBX3, LRRK1, STRA8, MERTK, SAFB2, PPP1R10, RNF126, GOLGA8S, TLR6, HSPE1, ITGB5, KRTAP1-1, PCSK9, GPR108, MED6, SIRT2, SPAG9, RILPL2, MAPRE2, NEDD4L, ODAPH, PRCP, PBX1, NR1H4, SYT11, TRIM6, UBE2Z, RACK1, RAB44, RFX6, PQBP1, GOLGA7, MICOS10-NBL1, PLAT, MARVELD3, PSPH, SLC25A51, TSC2, SSTR4, SOCS5, PRKN, MAP2K2, NPTN, FUT9, GDF6, HOXD10, MCOLN1, RPH3A, MED1, TSC1, MYBPC1, LPL, RDH10, LRRTM3, HCK, SESN1, HTR7, PTCH1, XRCC3, STK4, SMAD2, RBM46, SYT6, HSPA1B, ITGB1BP1, IFRD1, PRAMEF15, TCF21, RGPD6, MTMR6, NMT1, SLC25A28, MYO16, RERG, HAPSTR1, PCDHB8, TESK1, NCF4, RIPK1, HSD17B6, HPD, TBC1D21, TRPM3, SNX13, IL1R1, GSTP1, PID1, RPS6, PGAP2, PRAMEF12, PEX12, PTPN1, TPCN2, OR5P3, TNFRSF1B, SFTPD, PGK1, KRT36, IFNA7, KIF23, TCIM, NUCLEOLIN, IFNG, NCKAP1L, PSME3, HELZ, TRIM59, PTEN, LRP1, SPG11, GSTM3, STAM2, NTRK3, PRKDC, RNASEH2A, KIRREL3, PACSIN2, WASHC1, POMT2, MAGI2, TMC3, VEGFA, SLC4A10, SLC25A25, SETD3, FECH, ITCH, SMC5, NR0B2, TRAF4, NUP50, KNDC1, NDUFB6, KAT6A, NTSR1, ZDHHC21, SEMA6A, MARCHF7, SLX1B, KCNE5, RHOF, SRRM1, MBIP, NFE2L2, OR5M8, PEX13, FMO5, STK11, RPL7, SOX15, P2RX7, PRRT2, SHANK3, PPP1R9B, KCNB1, RNF166, UBE3A, SEMA3A, TRIM11, PPP3CA, LONP1, KCTD19, PGAM4, RPAP1, MAPK1, RPS3, PRG2, ILRUN, KCNJ8, PRND, MRPL28, RPL10L, SESTD1, PIK3CG, HIP1, SLC48A1, RAB33A, ICAM1, MNMIP1, NHLH1, NOS1, PIP4K2B, PTPN6, ITGB1, WASF2, HILPDA, SLN, IRAK1, VAMP5, NOP53, PRKACB, RIPK3, ING1, NSUN5, KCND1, GRM5, H4C3, RPP25L, RAD51, GOT1, OR14K1, INPP5B

Column: peerj-13-20467-s006.xlsx-c5_go_v2023_2_Hs_symbols-Unnamed_666
Genes (231): PSME4, GDNF, OR5T1, SH3KBP1, NDC80, KAT6B, GUCA1A, RAB33B, STIL, OSBP, LRRK2, KDELR1, PTPN11, SOX17, ING2, MANSC4, KRTAP1-3, UBE3B, SPOCK2, FN3K, PRDX4, TF, KCND2, VIL1, TLR4, ZDHHC22, RAMP3, SYT4, HDAC4, NT5C3B, PLAU, MET, GOT1L1, SLC25A52, PRAMEF17, TRIM46, HLA-DRB1, SMPD3, IL2RB, NMT2, PRNP, STK40, HELZ2, RPH3AL, RND1, TECTA, RBMY1B, GPR143, PGR, PRKX, PTCH1, STRBP, RNF128, HOXD3, TSG101, PDCD10, PBX2, SNX18, ITPKA, ITGB3, TMC4, FGF1, SMG1, PRICKLE1, SMAD3, TCHH, MAP2K5, RPS6KA2, KCNJ9, LTF, GRIN3B, TELO2, MBTD1, NR4A3, OR5M9, INS, PRUNE1, PKD1L1, RHOG, PPP3CB, SIN3B, SRRM2, MED7, SESN2, TNF, IFT122, SLC25A38, NOSTRIN, MZB1, NFRKB, PCDHB9, PEX2, OR14L1, MARVELD3, MTMR8, PGAP3, HCLS1, SHC1, PEX14, SPART, TBC1D30, HIP1R, NTSR2, NUCKS1, SOCS6, FUZ, RPTOR, RERGL, NR2C1, KCNF1, VAX1, SPRED1, SCN1A, RGPD8, SLPI, TRPM4, YTHDC1, OLFM1, SLC4A8, PTGES3, GRN, MAPRE3, PA2G4, PTPRA, RNASEK, NEDD9, PDE4D, SEMA4F, UBE3A, GOLGA8T, TREM2, TLR7, SLC25A3, MRPL3, SEMA6B, KRT84, KLC1, PRKACG, RERG, NFKBIZ, RFX7, MAMSTR, HPRT1, SLC49A4, PIGA, GOLGA7B, PPARA, NCK1, PPP2CA, RPN1, MYBPC2, PAM, HSPB1, HAVCR2, NHLH2, S100A1, HSD17B7, HTD2, STK16, IFNA8, TNKS, NDUFB7, MDM2, SH2B3, ING1, LTK, PRG3, IL33R, PFKFB1, RPL11, KDM1B, RNF167, NPTX1, NOX4, STAT3, RPL7A, TRIM6, H4C4, PRAMEF14, PIRT, KREMEN1, LRCH4, IRAK3, SH2D1B, NUP54, SKA1, SETD4, HINFP, SMC6, ICAM2, PTAFR, RPP30, MEFV, RAE1, RIPK2, TRIM35, LOX, TSC2, PRAG1, PRAM1, RAB5A, KIF24, MIF, PEX13, PIH1D1, ITGA1, WASL, WASHC2C, PIP4K2C, LRP6, TRAF6, NEUROD6, SYT7, SCAP, NCOA1, MCOLN2, ZBED3, MYO19, RITA1, ITGB2, IFNL1, PGK2, PROK2, HTRA2, MAZ, SLX4, PTGDS, SGIP1, SLC4A1, MAPK14, GTF2H1

Column: peerj-13-20467-s006.xlsx-c5_go_v2023_2_Hs_symbols-Unnamed_667
Genes (237): KCND3, PRDX6, SPAST, KLC3, SRRM4, PRICKLE1, NTRK2, GPAA1, SETD5, ISG15, GOT2, GFER, ZBED6, HMGB1, MRPL30, NKRF, PKD1, MYOCD, PTCH1, PLAUR, MCOLN3, PABPC1, PEX5, OR5P2, RFX8, MAT1A, KCNG1, RFC1, SPTB, SUFU, MCIDAS, NOC2L, SLC25A37, RNASEL, MLN, RND2, HOXD9, PTPRC, HFM1, HSD17B8, TLR8, RPL7L1, PQBP1, ICAM3, HTRA2, RNF168, PRDX4, GRK2, RAN, TNFAIP2, TSC1, TMC5, NXNL2, FYN, SNX9, SESN3, MTOR, ITPKA, TREM2, PISD, NAGLU, GUCD1, PSMF1, PGAP4, NOTCH1, PTEN, JAK2, NR5A2, MECP2, HIRA, RPN2, PIK3CB, HIPK1, PTH, NEUROG1, LRP8, UBE3B, NPM1, SINHCAF, PKD1L2, SMN1, HSPB6, NR2F2, MAP3K13, PHACTR4, SLC66A1, HAX1, SLC25A40, TRIM37, KAT7, PTGER1, KIF25, IFT74, GPER1, MID1IP1, IFT140, PSMC6, HSPD1, PPARD, SYT7, PRICKLE2, NEFL, TREX1, NINJ1, PRAMEF19, PRKCB, LYN, PRR5L, SCN2A, RSAD2, TSPO, OR5T2, PHLDB1, TBC1D31, NEB, ING2, PPP2R1A, SLC4A10, OSBPL3, RPL12, IRGM, L1CAM, RNF13, MAN2A1, TECTB, STKLD1, RRP8, SMAD7, WDR47, ITGA4, LY75, SLC25A53, PRMT1, ICMT, TFRC, STK3, SOD1, SNX18, SHARPIN, H4C5, NDUFB8, RIPOR2, PEX14, PLA2G10, HPSE, KCNK1, NCOA2, SCGB1A1, NCKAP1L, SGK3, STK36, RHOU, METTL3, IL5, TRPM5, PTPN2, HADH, SPRED2, VEGFA, STMN2, RAI14, ZDHHC23, NPY, TDRD7, KDM2B, LTF, ZMYND10, TRPV1, LRP4, SMARCA2, NUMA1, MED8, UBE3C, TNKS2, PDCD4, TERF1, PARM1, WDR19, TSSK4, NHERF1, OLFM3, RAB35, TRIM60, PRAMEF15, KRTAP1-4, SYT8, RLBP1, SEMA6C, PRKCQ, NUP58, RFTN1, S100A7, SIRPA, SKA2, SHANK1, RBP4, HCN1, MARF1, TSPYL2, IFNB1, HDAC5, LRFN5, TRIM6, RNASE2, RPS6KB1, SOX18, PBX3, GSR, ING3, KDELR2, PGAM1, PDE8B, LRPPRC, RPP38, IL36R, PCDHGA1, MAPK15, PRKAG2, SMPD1, PRIM1, MAP1B, FGF19, SHB, SLC5A7, MCC, RAB7A, SEPTIN11, GPHRA, OR1A1, PFN1, VIM, MYBPC3, PRR19, FN3KRP, TRAIP, TLR6, ITPR1

Column: peerj-13-20467-s006.xlsx-c5_go_v2023_2_Hs_symbols-Unnamed_668
Genes (236): RBX1, OSBPL5, TSC2, TTC5, STRAP, GPNMB, PRSS21, SNX33, KCNG2, PTGER2, UBE3D, TNR, SEMA6D, SOS1, MID2, PCDH7, STK4, SMARCA4, SMN2, ING4, OR1A2, SOX2, NOTCH2, TRPA1, INPP5A, NR4A1, SLC27A5, MYOG, RIPOR1, SMPD2, RND3, SLC4A11, PBX4, NCS1, HMGCR, KRTAP1-5, SHH, PHB2, RAN, OGFOD1, TECTA, RND2, RNF169, RNASET2, ZNF207, PRKCZ, MED1, TEX101, IST1, NEUROG2, S1PR1, KAT8, MAPK3, RTF1, LRIG2, WEE1, PSMG1, GPATCH1, MCPH1, FPGS, HTN1, LRRC15, H4C6, IL2, SIRT3, IER3IP1, PTPN22, PEX2, RPP40, IFNE, HADHA, PPP4C, KDELR3, IFT172, PSRC1, MAD2L2, PIN1, SETD7, LRP5, GSTM2, PSEN1, RNF130, NEGR1, SKA3, NEDD9, GPAA1, JAM3, TTBK1, SYT9, SUN1, ONECUT2, PKD1L3, NR2E1, OR5P3, KCNK10, MBD4, PRKCD, MARK4, NKG7, NUP62, TWIST1, PTPA, RGMA, NIBAN2, PRG2, PRAMEF2, NPPA, HPRT1, PLET1, MED9, PRKCA, STRA6, GRK5, NYX, S100A10, PLCB1, SPRED3, PGD, KLHL1, ITPKB, TRPM6, PABPC4, TRIP10, UBE3C, WDR72, NDUFB9, RSPO1, NKX1-1, PKHD1, TUBB, PRIMPOL, PRICKLE3, VLDLR, PRAMEF17, FGF2, NUDT19, KIF26A, L3MBTL1, RAB8A, NOG, MTX1, ICAM4, HSD3B1, TRIM61, SCN3A, SPTBN2, TRAK1, MRPL32, LAMA1, MLST8, PTPRJ, MAP3K3, SOD1, STRADA, RFC2, LY96, IMMP2L, RPL8, RAPGEF3, HIPK2, RNF19A, PEX7, RPL13, TMC6, PDE6G, SLC25A4, ITSN1, ZDHHC3, HCN2, MCL1, FZD3, TLR9, HBEGF, MAP2K1, SIRT1, GFRAL, PRICKLE2, GPHRB, PRKAR1A, NBN, SH3GL1, SLC25A6, RSPH1, SMCR8, VGLL2, HSD17B10, ITGA5, PPARG, TGFA, HSPD1, PHAX, NKAP, ZEB1, PTK2, GUCY1B1, SCGB2A1, RNASE3, SND1, PTGDR, HIBADH, NCOA5, TRIM38, MYBPH, PFN2, PRMT6, TBC1D32, SHPK, RAB37, SHANK3, MFHAS1, SRRT, SLC25A44, SLC6A1, HUWE1, PRAG1, SEPTIN14, LYN, LRRC7, IRS1, HLA-A, TNFAIP3, SPG11, HDAC9, TRIM62, PCDHGA10, KDM3A, MAP1B, OR5T3, IGDCC3, MCU, PHLDB2, KCNH1, PKD1L1, PDK2, RFXANK, TERF2

Column: peerj-13-20467-s006.xlsx-c5_go_v2023_2_Hs_symbols-Unnamed_669
Genes (231): NOL3, ITGA6, PINX1, SOS2, RPL13A, GRK6, NKX1-2, SOX21, TOM1L1, NR2E3, IFT20, INHBA, VPS54, HTN3, MDFI, GSTO1, PTPN6, TUT4, KCNIP2, TFPI, TRAPPC12, KIF26B, RNF112, RNGTT, LRRC4, MAP2K1, RPL9, RFXAP, PRAMEF20, SMPD4, PSMD9, OR5T1, WDR83OS, SNX9, GPAT4, WNT3, HIPK1, RSPH6A, JHY, KRTAP10-1, HERC5, PRDM14, PFN3, PHB1, OR5V1, PSMG2, TGFB1, TSHR, NCAPH2, RAPGEF4, NAA10, HS6ST1, TRIM39, NEK9, RNH1, FPGT, MACROH2A1, RDH10, SIRT2, SPINK2, MYBPHL, RFC3, RAB8B, PGLS, NIPBL, TXN, LAMA2, HCN3, MMP15, FZD4, SUN5, MAP3K5, VPS35, PTGDS, PTGES3, TFCP2L1, LRP6, RUVBL1, ICAM5, TMEM126A, PKD2, SLC27A1, NDUFC1, PRKAA1, PRICKLE4, SMARCA5, PCDH18, SMNDC1, STRADB, SMOX, ITCH, TUBB4B, NPRL2, ZPR1, NOTCH3, SEPTIN4, PTK2B, SLAIN1, LYVE1, SMO, ROCK1, PCDHGA11, HSPH1, GPR132, RARA, PGAP1, SCN4A, TBC1D7, HLA-DMA, JAG1, PRR7, PEX6, KDM1A, NUP62CL, KLHL14, OR1B1, HCLS1, RAB38, SARS1, KCNK12, HSD17B4, SORL1, SH3GL2, PLP2, MASTL, PKD1L2, TRIM72, JAGN1, UBE3D, HAP1, IL20, ZDHHC4, SLC6A2, GYS2, PPBP, PTPRK, MRPL33, OSBPL6, GGCT, GPSM1, OGT, FGF23, RNF133, TSC2, SPRY2, SLC7A14, SLC25A5, SPTBN4, PDK3, STXBP3, SIGLEC10, IGDCC4, INF2, SIPA1, TRIM62, STUB1, PRSS37, TNFRSF12A, PRAMEF19, PABPN1L, PPP4R2, RGS2, TRPM7, H4C7, RWDD3, GPD1, MCCC1, NEUROG3, PLG, TRPC3, PIK3C2A, IFNG, LRP8, IRS2, NR4A2, PRG3, SHC1, SCGB2A2, RNF170, SYTL4, INPP5D, PLA2G3, HMOX1, KCNG3, ZFAND5, S100A13, PDE6H, UBE4A, NEK2, KIF13A, PRKCE, MAP2K2, PCSK4, TMEM229B, RNASET2, OSR1, MAPRE2, MTX2, HYKK, NUP93, NCOR2, PRKD2, PTEN, HSD3B2, PIBF1, HIPK3, TTN, SLC4A2, NLRC3, IFI27, SRSF1, KDM5B, TMC7, MEF2A, MAGEA2, LRRK2, STOM, LAG3, TERT, TBC1D8B, PRKCB, SEMA7A, MCUB, SLA, SETDB1, PRKCA, OAT, PTPN11, SNIP1, PRKCD, NUDT7

Column: peerj-13-20467-s006.xlsx-c5_go_v2023_2_Hs_symbols-Unnamed_670
Genes (229): SLAMF1, TRIO, PRKACA, WIPF3, SH3GL3, PLSCR1, TRPM8, PRNP, MAPK1, NDUFC2, HEXIM1, HTR2A, RNF180, SIRPA, PGRMC2, GPHN, NPTN, NKD1, KRTAP10-10, RNF139, GPR15LG, TMIGD2, PRDM8, TAFAZZIN, NUP85, NFAT5, LAMA1, PPP2CA, SRC, ROBO1, SRSF10, LRRC14, NABP1, FGFR4, KIF27, RAB9A, INSM1, NR2F1, ZW10, STRADA, TRIM4, PGAP2, PRRC2C, HCN4, PTGES3, NEK6, JMY, SQSTM1, MTX3, PIP5KL1, SOX11, PRKAA2, STYK1, PLA2G4C, SHROOM1, S100A12, SUDS3, TXNRD2, IGF1, PTPRS, GHITM, NCSTN, WAS, MEF2B, ROCK1, HSD17B6, OR5W2, PCSK9, SLC6A3, SAA1, TMC8, KDM1B, SLC4A3, JAK2, MAD2L1, SIGLEC16, RPLP0, NCK1, PDE8A, HOMER1, TRPV1, MMP16, KCNJ10, H4C8, SMARCAD1, NUS1, PGP, NEK7, KCNG4, SCN11A, GRM1, SMU1, ITGAV, ICOSLG, NKX2-1, GRB2, SON, PCDHGA12, OBP2A, HAS1, SLAIN2, GAB1, HK2, TUSC2, MYH1, KCNK13, MICA, HSD3B7, MDFIC, SLC7A5, MEF2C, SLC28A3, LSG1, WNT3A, KDR, PKD1L3, ISCU, RASL10B, UBE4B, RPAP2, TEX14, PADI6, ROCK2, LRP8, TOM1L2, SLC27A3, TGFB2, MDK, IARS2, RGS4, TYK2, MAGEA2B, TUT7, SNCA, PTPA, MAP2K2, PKD2L1, NUDT8, SPP1, LRRC4B, TBCC, PTPRM, PRKCH, SYCE3, TRAPPC2, RHOXF1, M6PR, SLC27A1, MARVELD3, NOTCH4, INPP5F, HLA-DMB, PTGER1, RUVBL2, NLRC4, TGFB1, SMPD1, PIK3CA, RPRD1A, LAMB1, PRKCD, NET1, SNAI1, SOX3, KIF16B, PRKCB, PTCH1, IFT22, PTPN3, PRKG1, PIERCE1, PTGER4, TRIM63, SERPINF1, VRK3, GSTP1, SCN5A, IFNK, OSR2, TBC1D9, PHF20L1, RND2, PRAMEF22, REC8, PTGFR, RARS1, OR5T2, HIPK2, KLHL17, MCCC2, PDK4, RUVBL1, INO80, PLVAP, SASH1, MRPL34, SERPINE2, P4HB, GPD1L, PCDH9, PFN4, TFR2, SIRT6, MCUR1, NONO, PRIM1, ZDHHC5, PRAMEF2, IFI6, MAP3K7, UBE4A, OR1C1, TSG101, HSP90AA1, IL20RB, RFC4, SETDB2, HCRTR1, RAB3A, TNFSF12, PPP4R3B, TXN, NR4A3, TMEM255A, FRK, ZFP36L1, MAU2, SORT1, OSBPL7
